Paper: PMC7218510
Gene lists read by software from the paper's tables and supplementary files (Rummagene). Names were converted to human gene symbols, whatever the organism studied; row order is not kept.

Column: 12885_2020_6922_MOESM11_ESM.xlsx-Differentially_expressed_genes-Unnamed_7
Caption: time (Fig. 2a). In addition to VCP, DGE analysis yielded 628 probes mapping to 5**3**  Additional file 11: Supplemental Table 3. List of all differentially expressed genes
Genes (478): AARS1, ABRAXAS2, ACBD3, ACTR5, ADAM10, ADAM17, ADGRL2, ADSS2, AFF1, AFG3L2, AHCTF1, AHI1, AIDA, AK2, AKAP12, AKT1, ALDH3A2, ALDH5A1, AMMECR1, ANKRD27, ANXA4, APLP2, APOBEC3B, AREG, ARHGEF9, ARL6IP4, ARPC4, ATG4B, ATP10A, ATP13A3, ATP2B2, B3GALNT1, B4GALT1, B4GALT5, BAX, BCL7A, BCL7C, BCR, BMAL2, BMP2K, BMPR1A, C1GALT1, C1orf115, C6orf120, C6orf62, CAAP1, CABYR, CADPS2, CALR, CASP2, CAST, CCNH, CCNL1, CCNT1, CCT5, CCT6A, CD38, CDK12, CENPB, CEP15, CEP43, CEP57, CFLAR, CHMP1A, CHRM3, CIAPIN1, CKMT2, CLASP2, CLK4, CLTA, CNOT1, CNOT4, COL11A1, COL14A1, COL16A1, COMMD3, COTL1, CPLANE1, CPOX, CREB3, CSTF3, CTPS2, CUL4B, CXCL13, CXCR4, CYB5B, CYP1B1, CYP20A1, DAP, DCAF10, DCAF7, DCLRE1A, DDR1, DDX18, DDX19A, DENND4C, DEPP1, DESI2, DGCR2, DHCR7, DHX9, DIAPH1, DLGAP4, DNAJA1, DNAJB5, DNAJB9, DNAJC10, DNPEP, DUOX1, DUSP1, DXO, EGR1, EIF1AX, EIF2AK3, EIF4ENIF1, ELP4, EML3, ENDOD1, ENPP2, EPHA2, EPHB3, EWSR1, FAM110B, FAM168A, FAM171A1, FANCG, FANCI, FBXO11, FCGBP, FH, FICD, FIG4, FOCAD, FOSL2, FXYD6, FZD3, FZD4, FZD5, GADD45B, GALNT1, GANAB, GAREM1, GFPT1, GGA2, GGNBP2, GGPS1, GHITM, GJB1, GLB1L2, GLG1, GNAS, GNG12, GOLPH3, GOSR2, GRAMD4, GRB14, GRHPR, GTF2H5, GYG2, HAUS6, HDGFL3, HDLBP, HERPUD1, HIPK1, HIRA, HLA-DQB1, HMGB3, HMGCS1, HP1BP3, HRH1, HTATSF1, HYOU1, IDH2, IGFBP5, IGFBP6, IGK, ILRUN, IMPA2, IMPACT, INPP5A, INTS7, ITGA6, ITGB8, JARID2, JCHAIN, JRKL, KATNBL1, KCNH2, KCNJ16, KCNN3, KHDRBS1, KHNYN, KLF6, KLHDC3, KLHL9, KMT2D, KRT14, L3MBTL1, LARP1, LARP7, LIMS1, LMCD1, LMOD1, LPCAT1, LPGAT1, LRIF1, LRRFIP1, MAF, MAGT1, MAMLD1, MAP2K5, MAP3K4, MAPK1, MAPK13, MAPK1IP1L, MATN2, MBTPS1, MCM4, MCM6, MCOLN1, MCUR1, MDC1, MECOM, MFSD6, MIA3, MIF, MIOS, MKRN2, MLLT3, MMP24OS, MMS19, MORC4, MPDZ, MRPL57, MSH6, MST1, MTMR2, MTX1, N4BP2L2, NAA40, NALF2, NANS, NCOR2, NDRG3, NDUFAF1, NDUFS1, NDUFV2, NFIB, NFX1, NFYA, NGRN, NIPBL, NLRX1, NONO, NPR3, NPRL3, NSA2, NSDHL, NSMAF, NSUN3, NUCLEOLIN, NUP153, NUP155, NXT2, OCA2, OSBPL11, OXTR, P4HB, PAGR1, PAIP1, PAPOLA, PARP1, PARP4, PASK, PAXIP1, PCSK6, PDGFRB, PDIA4, PDZD2, PER2, PGAP6, PGRMC1, PHGDH, PHKA1, PIGO, PIR, PKP4, PLA2G4A, PLAA, PLEKHB1, PMP22, PMVK, PNPLA4, PNRC2, POLR1E, POU2AF1, PPFIBP2, PPP1R13L, PRAF2, PRC1, PRIM2, PRKDC, PRKRA, PRR3, PSEN2, PSIP1, PSMB2, PSME4, PSPC1, PSTPIP2, PTP4A3, PTPRE, PUM3, PYCR1, RAB15, RAB2A, RAB32, RAD1, RANBP1, RANBP2, RASA1, RCC1, RCL1, RHOF, RIOK3, RMC1, RNASET2, RNF125, RNF138, RNF38, RPL13A, RPL15, RPL36, RPS27L, RPS6KA1, RSAD1, RSL1D1, RTF1, RTL10, RTN2, RUFY3, RUSF1, RWDD1, SAP18, SDF2L1, SDF4, SDR39U1, SEC22B, SEC24A, SEC62, SEL1L, SEMA4D, SERPINE1, SESN1, SETD2, SGK1, SHANK2, SHARPIN, SHROOM2, SIGMAR1, SLC16A2, SLC1A4, SLC27A3, SLC2A4RG, SLC38A10, SLC39A6, SLC39A7, SLF2, SMARCA2, SMARCB1, SMC1A, SMCHD1, SMU1, SNAPC3, SNRPA1, SNRPD1, SNRPD2, SNX3, SOBP, SPOCK2, SRD5A3, SS18, SSR4, STIP1, STK25, STOML2, STRN, STS, STT3A, SULT1C2, SUSD4, SYK, TAB2, TAF1B, TAPBPL, TARS1, TBC1D22A, TBL1X, TBP, TBX3, TCP1, TCTA, TEAD1, TENT5C, TESK1, TFB1M, TFB2M, TFE3, TFF3, TGM1, THOC6, THY1, TIAM1, TIPARP, TLE2, TM2D1, TMED10, TMEM135, TMEM185B, TMEM50A, TMEM8B, TMEM9B, TNFSF4, TNS3, TP53BP1, TPGS2, TPM1, TRAF3IP2, TRAPPC12, TRIM24, TRIM27, TRIO, TRMT2B, TSPAN13, TSPAN7, TTC38, TTLL4, TUG1, UAP1, UBAP2, UBAP2L, UBE2J1, UBE2L3, UFD1, UNC13B, UQCC1, USP18, USP25, USP4, USP46, VASH2, VCP, VEGFA, VEGFC, VSIG4, VWA5A, WASHC4, WBP1L, WDFY3, WTAP, XBP1, XK, YME1L1, ZBED1, ZBTB10, ZC3H14, ZFP36, ZFP36L1, ZFR, ZFTRAF1, ZMYM5, ZMYND11, ZNF184, ZNF200, ZNF24, ZNF277, ZNF592, ZNF672

Column: 12885_2020_6922_MOESM4_ESM.xlsx-Trasncription_Factor_Binding-Unnamed_1
Caption: known to be involved in oncogenic process and drug response outcomes. For example, the orangered**4**  Additional file 4: Supplemental Data 4. Annotation of WGCNA modules
Genes (71): AHR, ARID5B, ARNT, ATF6, BACH1, BACH2, BPTF, CCDC6, CDC5L, CEBPA, CEBPB, CREB1, EGR3, EN1, FOXC1, FOXD1, FOXF2, FOXI1, FOXJ2, FOXO1, FOXO3, FOXQ1, GATA1, GATA6, GFI1, GTF3A, HNF4A, HOXA3, IKZF1, IRF1, IRF7, KLF12, LHX3, MECOM, MEF2A, MEIS1, MSX1, MYB, MYCN, MZF1, NFE2, NFE2L1, NFIL3, NKX3-1, NR6A1, PAX5, PAX6, PBX1, PLXNA2, POU3F2, POU6F1, PPARA, PPARG, REPIN1, REST, RFX1, RREB1, RUNX1, SOX5, SP1, SPZ1, SREBF1, SRY, TBP, TP53, VSX2, XBP1, YY1, ZBTB6, ZIC1, ZIC3

Column: 12885_2020_6922_MOESM4_ESM.xlsx-Drug_Association_all-Module_Name_honeydew1; 12885_2020_6922_MOESM4_ESM.xlsx-Drug_Association_all-Unnamed_1; 12885_2020_6922_MOESM4_ESM.xlsx-Drug_Association_all-Unnamed_3
Caption: known to be involved in oncogenic process and drug response outcomes. For example, the orangered**4**  Additional file 4: Supplemental Data 4. Annotation of WGCNA modules
Genes (33): AFG3L2, ATP8A1, BAG1, BCR, CD38, COMT, ENOSF1, GCAT, KDM4C, MAPK1, MIF, MPST, MRTFA, NDUFB6, NDUFV2, NF2, PI4KA, PIK3C3, PISD, PRKX, RALBP1, SIGMAR1, SLC15A2, SLC1A1, SLC25A1, SLC25A6, SMARCB1, SNU13, SYK, TXN, UQCR10, VCP, YES1
